Paper: PMC5607270
Source: Rummagene, which extracts columns of genes from supplementary tables. Genes are given as human symbols even where the study used another organism, and not in the table's order.

Column: 41598_2017_12179_MOESM3_ESM.xls-ASE_SNPs_LV_final-gene_name
Caption: Supplementary Dataset 2
Genes (1526): POLG2, ITPRID2, ENPP2, LIPI, MESD, CHID1, NAGA, EXD3, UTP20, CCNG1, RBBP4, ASPH, PARVA, FGG, QKI, UPB1, KIF2A, MRM2, LPGAT1, PIGX, ALDH6A1, PLCB1, MRPS2, RIOK3, LCP1, DTNBP1, MAT2B, GET4, SCG5, MTFR1L, ZDHHC4, DERL1, LONP2, MSRB1, WDFY3, PDIA4, MPHOSPH8, PCM1, MANSC1, ICMT, MTUS1, CPT2, ELK3, MCOLN2, PRIM2, MOCOS, SORBS1, COXFA4, STRADB, UAP1L1, FH, NDUFA5, PCCA, CCT8, CARS2, LGALSL, FBXW4, ADHFE1, SCP2, TOMM70, CFAP210, PCNP, API5, ATXN2, COL1A2, ATRN, MLF2, SERINC5, IDE, NDUFA9, RIOK2, NBR1, GAPDH, QDPR, EBAG9, CSTB, FERMT2, C2CD2, RIDA, BMS1, LEPROT, PHF14, EPS15, NOXA1, RNPS1, GJA5, DIABLO, NME3, TINAG, TJP2, KCNK1, BTBD1, NRP1, ARL3, ACKR2, RSRC2, EIF3H, PANK1, OLA1, PBRM1, GNB4, ALDH7A1, CCN2, MSMO1, SORL1, AHCY, CASP9, PRSS23, PRMT8, GHITM, SMIM14, DNM1L, BCL2A1, ZFC3H1, ISM1, NECAP1, ZFP64, ATP9B, DNAJC1, CASQ2, MAP4, ACSL1, DUSP12, COL4A1, LDLRAD3, STT3B, ERLIN2, BCAP29, IAH1, RPS19BP1, PPM1B, RFT1, CCDC14, STK3, EPB41L5, PARL, SNX3, AGL, MARCO, LAMA4, CCDC127, ZC3H14, TOX3, KIAA1217, NDFIP2, VTA1, YTHDC1, EMC7, KLHL7, FBXO4, MYO1E, ERP29, MAP4K4, ACMSD, HEATR1, PSAP, TBC1D9, ELF1, RHAG, AP2A2, DDX3X, PLOD2, WRN, BMAL1, BHLHE40, CYFIP2, PRKAG2, ALDOB, SLC5A10, ZNF593, MTIF3, TFIP11, DUSP11, HINT3, SMNDC1, PDK3, PDCD5, RALGPS1, PXDN, FAM217B, MTG2, CLEC3B, ADAP1, ATP11A, CLVS1, PNPLA2, SELENON, NUDT5, RRP36, ACSL3, CP, GNA12, SERPINA1, MAP3K3, DNAJB6, LONP1, EPHX1, NDUFA8, VASH1, TBC1D22A, PDSS1, CCDC25, ZBTB44, EIF5, STAB2, ETFA, TALDO1, PMPCA, TUBB1, BTBD8, GC, JAM3, PNISR, SNX1, MYSM1, MCCC2, SAR1B, PDXK, CD164, P4HA1, TFAM, RAB30, CD81, IRS4, BUB3, TOR2A, MMADHC, KCNK5, HOOK3, MTPAP, COQ10B, NUCKS1, DNAJC18, GNPAT, TMEM86A, TMEM255A, GEMIN6, GLS, CKAP2, TRHDE, POLR2L, CTNS, CTBS, TMED2, INPP5E, ST6GAL1, PRPF4, APOOL, PPA1, SLC4A7, GAR1, UBE2G2, SLC44A1, HMGB1, SHLD2, CDC42BPB, LDHB, GPR157, SLC25A29, SNRPD3, TSPAN13, GYG1, HBZ, PIP4P2, MANF, SLC7A2, BAG5, ACOX2, LAMB1, MYH10, EIF2A, RTCB, SRRM1, UBXN2A, KLHL20, EFHC2, MAP7D3, LRP5, TRAP1, OIT3, GAS2, ALDH8A1, RPS25, CHMP4C, TOR1AIP1, ACADS, WDFY2, SLC45A4, RAB3GAP1, PARP9, COL14A1, PEX14, RNASET2, P4HA2, SUCLG1, HDAC3, ARHGAP11A, SLC25A20, ST6GALNAC1, NIT2, ACOX1, HIBADH, DNAJC21, NOP14, HPS3, NUDT14, SELENOP, KIN, MBL2, APOB, GCNA, COMMD1, PRDX3, PSPH, TCAIM, TYRO3, IL20RA, ERLIN1, SEC13, PCK2, ATF1, UBE2D1, HNF1A, SPATS2L, NXPH2, SFT2D2, MGST3, NELL2, AGFG1, VAPA, FAM114A1, SELENOO, RARS2, NPHP1, QRSL1, BASP1, AGT, SMARCAD1, DESI1, CA13, USP16, ASB5, FAR2, PDGFRA, HHEX, SERGEF, SHISA5, CLN5, PLPP6, ACADSB, STON2, C11orf24, GFPT1, PRELID3B, PDHB, IQGAP2, ADAMTS13, ACSBG2, LCLAT1, ZBTB10, ERGIC1, NLE1, PROS1, SNW1, NUDCD1, ARSB, SRSF11, ANLN, IRAK4, BACE2, PGM3, GPS1, MRPS33, BUB1B, KANK4, RAD21, POLE3, XYLB, DOLPP1, F7, COLEC12, HSPA9, DLD, SMOC1, WWTR1, AHSG, ABLIM1, TMX4, FASN, ESYT2, CCDC18, GRAMD2B, FAM204A, DNAJC10, TSPO, MSH2, HNRNPH3, CD9, GCHFR, MPC2, AREL1, PLA2G12B, ENTPD6, C1GALT1C1, SUCLG2, EXT2, DOK7, CDC73, MCFD2, KIF13B, HS1BP3, DCK, RASGRP3, SZRD1, ROGDI, HIF1AN, LTN1, STC2, CMPK1, POFUT1, PTPN11, STT3A, MOCS1, RHOBTB1, NEK6, CYYR1, PPFIBP2, LRP4, KLHL5, ITGB5, TK2, SOCS2, ACO2, PECR, SLC22A3, DLG1, PSEN1, LRRC28, EIF3A, PLEKHA3, CCDC47, TMEM263, ZNF598, LBR, MRPL3, ZMYM3, POPDC2, XPNPEP1, WDR12, CD93, LRRC42, TTLL12, GREB1L, RPL23A, CD36, AMD1, CPLX4, GATD1, AFDN, CYCS, GTPBP2, SLC4A5, ACTR3, PDIA5, ACADL, TMPRSS2, VBP1, GPAM, USP4, NDUFS1, C8B, EPCAM, TMPRSS6, GGACT, UCHL3, POR, AKR1D1, TRIM66, ADGRG2, SOD1, RMND5A, AMBP, NUP205, GTF3C1, GFRA1, TUSC3, KIF20A, CBR4, CTSZ, FRRS1L, PKHD1, HACD2, YIPF6, COPS7A, TMOD3, CLCN3, ZNF395, RWDD2B, CCNY, GALK2, TXN2, PROM1, SLC25A46, RELT, MATR3, PDP2, HGFAC, PYURF, CYP7B1, FRRS1, CENPH, VWA8, E4F1, STK32B, HRG, KIF13A, NCALD, TBC1D7, TMEM150C, NEK2, NAA38, METTL9, CENPF, CAMKK2, DIS3L, KIAA0930, ALDH4A1, SURF1, ACSS3, VCPKMT, CAPRIN1, WWP1, RPL35A, GTPBP4, RLIG1, RPS15A, VANGL1, IBTK, NTSR1, SLC35E3, TBC1D5, GSKIP, LPCAT2, PRKD1, EMILIN2, FITM2, ATIC, SLC35B1, ACSBG1, HEG1, GORASP2, RGN, MRPL32, MTHFS, SH3KBP1, SLC2A5, HSD17B12, KDM3B, TPX2, FDX1, ESCO1, BPHL, LAS1L, MYL12A, IVD, EPAS1, GSTK1, CRYL1, IBA57, RDX, TTC3, ARHGAP40, FAM47E-STBD1, VDAC1, KLHDC4, LCMT2, TTC39B, ANO1, ANGPTL3, TRPA1, SS18L2, DYNC1H1, OIP5, GFPT2, HSD3B7, HAAO, SPG21, DCXR, C17orf75, ACAA1, MAPK11, TMEM41B, SPINK7, ERO1B, SH3BGRL, AFTPH, LACTB2, RAB11A, SPART, OGA, PEX16, HNRNPDL, DLEC1, YWHAQ, MTHFSD, TRIAP1, SLC2A9, SART3, TMEM51, BTBD9, GSDMA, LIMS2, AGPAT3, MYNN, PRDX6, STXBP5, SUMF2, DDX49, NPEPL1, TBC1D24, UBE4A, EDEM1, PCID2, KLHL8, CNOT10, CCT5, PAXBP1, FBXL5, EIF2S3, TMEM123, TRIM33, C1S, KCTD17, PGRMC1, RPL29, SFXN1, KIF5B, IMPDH2, SNF8, AP3B1, GNG11, ROBO1, SPG11, COG2, TM2D1, NGLY1, C4A, SYDE2, PON2, GRPEL1, TTC27, CEP68, SIN3B, EIF4G2, DPH6, BCAT1, DUS2, MMD, RMDN2, CPT1A, RALB, ALDH5A1, TADA2B, TMED10, PRKN, PTER, HACL1, TSKU, AK3, RNASEL, EVI5, GUSB, HPGDS, MAK, TSPAN12, SYNE3, TSN, PPP1R7, CCDC152, LEAP2, TECPR1, LACTB, ARHGAP31, EXPH5, SCCPDH, RIOX2, PIP5K1B, AKAP5, GFM1, TTC17, SLC4A10, TMEM59, RELCH, RPIA, ECHDC1, BMP6, RWDD1, ERI1, F2RL1, TIPRL, ZNF76, CTSC, TF, MEI1, RAC3, OGFOD3, EPB42, ERMP1, ADRA1B, NEK9, BAIAP2L1, DENND5B, DRC9, RPL27A, FNIP1, SAV1, SLC60A2, MELTF, MRPL51, DHX57, TMTC4, SLC30A4, HSP90AB1, PREPL, NDUFA10, MAPRE2, RNH1, L2HGDH, IPPK, SUN1, ZNF618, TRAPPC4, TM9SF4, PGK1, QPCT, CAPZA2, ADCK2, ITIH2, MANBA, NOC2L, ZNRF2, MZT1, SMAD6, CBR1, XBP1, MYO5A, LMNB2, GOT1, CHD4, KIAA0040, FABP7, CCDC80, PSD3, SDHA, GTF2H3, SKP1, UBE2J2, GTF2F2, GSN, KLB, SGK1, GALNT2, BACH1, GSDME, ATXN10, ZC3H11D, ABCC1, CRYZ, RPS3A, ADRM1, SPRY1, SERPINA10, SAMM50, AFMID, CNN3, INTS14, PWP1, LYRM4, NDUFB3, CEP170, PM20D1, WIPI1, LRP3, EIF1AY, NUSAP1, PPDPFL, LANCL1, EML4, COX15, PRPSAP2, NIPAL4, UGGT2, CYB5R2, MRPL47, DERA, AURKA, TBL3, MCM2, ESCO2, EPHB2, ACAD11, CELF1, POLR1B, WDFY1, MTPN, HAL, SNUPN, PLAGL2, POLR2D, COMT, LPIN2, ADD1, JMJD1C, SCTR, RHOU, TRIM25, CFI, SLF2, SLC16A2, TVP23B, DAB2IP, PARD3B, RPL9, MGAT4B, ZNF365, EHD3, WDR37, MRPL1, FXN, RCBTB1, NEK4, EGLN3, SNX16, ZFHX3, FETUB, GPR39, TMLHE, BICD2, UMPS, DPP8, AQP9, DHRS7, BLTP3B, SH3BGRL2, ADA2, TMEM150A, GPR155, CIP2A, SOS2, TM6SF1, INHBA, TACC3, GALM, ATP1B3, SESN1, AMDHD1, LSM7, PRTFDC1, TAX1BP3, GNB1, CPNE3, FBXO9, ERCC3, NSUN2, PLPP4, TTC7A, MPC1, PAK1IP1, GCLM, ZC3H13, LRPAP1, UBE2G1, HAUS6, ATP23, TTR, PLCXD1, BCL10, SPARC, NPL, CPAMD8, ATP2C1, SIRT5, PRKCZ, IGFBP2, RPA3, MRPL22, LRIF1, MAN1A1, COBLL1, GTF3C5, OGT, ZMPSTE24, PEAK1, CYP2D6, FAM135A, AARS1, F9, TAF13, UPF2, ANXA5, OTUD6B, MOGAT1, VPS13D, LHX3, EXOC3L4, HP1BP3, MBOAT4, SPPL2A, IMPA1, PRRC1, IQCE, SCAMP5, NAIF1, NAA50, MPZL1, PDCD6, CPED1, EHBP1, USP13, NICOL1, TRRAP, SEC14L1, CHD1L, GABARAPL1, POP5, NCKAP1, ZBTB42, JADE1, TMEM39B, TTL, HS6ST1, GPC4, GTF2E2, LAMTOR3, NUMB, PIKFYVE, FOXO1, SPP2, MRPL53, SPECC1L, ZFAND6, ALG12, AIFM2, ACO1, RNF10, RUVBL1, LDLRAD1, PGM1, FN3K, THNSL2, STOM, SLC7A5, RAPGEF5, BTAF1, PCDH12, AZI2, ACTR6, RBM5, IDH1, MED6, NID1, PTGR2, BRIX1, PINK1, INTS13, STAU2, F5, GPI, GPLD1, PHF10, FBXO21, CHP1, DCAF13, TMEM130, KIF21A, AKAP11, BCKDHB, PPIC, LRRC40, JOSD1, RAB43, NCBP2, TIAL1, CRHR2, GBE1, LANCL3, SHPK, CDC42EP3, BRWD3, UGDH, RHOT1, FGD6, IL1RAP, ASPG, PLA1A, SLC30A10, SYAP1, ITGB1, ZNF800, RB1, PHRF1, USH1C, PPIF, GGT5, CLPTM1L, ABCD3, BCL2L15, NPC1, LGMN, NOA1, P2RY13, DGKQ, SRPRB, UTP11, SERINC3, LEO1, POGLUT1, BCCIP, FZD3, MFN2, VAT1L, ARL9, ZWILCH, CCNDBP1, MT-CO1, CREG1, TXNDC5, METTL24, PKD2, EPB41L2, GABPB1, STAM2, CDCA7, ATXN3, ANAPC5, RLBP1, XRCC5, NDUFAF1, MRPS31, SNAPC5, SYCP1, SLC26A2, MRPS17, TMEM35B, SUPV3L1, SLC31A1, AP1S2, CMKLR2, DOCK7, DDT, UROC1, MRPS6, MRPS14, ST3GAL5, H6PD, SFRP1, BAZ1B, AIF1L, MYOM1, RNF151, NCBP1, HERC2, DNAJC3, BBOF1, FGFR1OP2, AGXT2, TRAK1, EEF1D, FCHO2, PTPRJ, MAP2K1, KDM3A, WASHC3, PLOD1, HERC1, F10, RNF6, SCPEP1, EMC6, NDUFV2, GLRX5, PXDC1, RAB18, SLC25A21, TBC1D23, GART, RBP4, PRP4K, PTGFRN, CENPT, ABHD17C, PPP1CB, CAT, RIC8B, IGF2BP1, SLC66A2, KIZ, TRAM2, RCL1, C3orf18, GLRX3, TSSC4, CYP4V2, TBL1X, KCTD20, PACC1, SERPINA4, PGAP4, NHLRC3, SLC30A1, MED15, CALN1, COQ6, NUCB2, ATP13A3, NENF, ATP6V0A1, ZNF385D, WDR1, YWHAB, CCT6A, YWHAE, KPNA2, SOAT1, SPIDR, ARL1, PHTF1, COMMD6, MAT1A, CHST15, ATRX, TPST2, CREB3L2, IYD, DYNC1I2, LOXL2, BCO1, SSU72, TRUB1, POLR2J, DBF4, PLA2G12A, CLDN5, MGST1, EDARADD, HADHB, CYP46A1, IRAK2, AK6, PELI2, GSR, OPA1, SUGP2, HAO1, RALGAPB, ASAH1, MCTS1, CCDC50, C15orf40, KALRN, FGGY, SFI1, HNRNPLL, HABP2, MRPS18A, MDFIC, HADHA, ATP1A1, UCK1, PLBD1, TAX1BP1, EDNRB, F2, ZC3H7A, GNG13, CNDP2, USP10, HMGN2, STAU1, C12orf43, PRKDC, DHFR, ANXA7, GSS, SDC1, MTTP, COG7, SNX24, ZSWIM7, TYMS, COL4A2, ORC6, CLRN2, PCGF3, AKAP1, COMMD7, CTNNB1, ITM2A, PALMD, TRPC4AP, IARS1, DDC, ACBD5, URI1, KHDC4, MUSTN1, FKBP9, IFNGR1, ATP6V1G1, NELFCD, CDC123, LPAR4, GSTO1, SLCO2B1, INTS2, RRH, EIF6, CNNM1, F13B, KLHL24, PROZ, TBC1D12, SLC16A12, PHYH, GHSR, SURF6, GYS2, FGFR2, KLF10, DOCK3, PAPSS2, ARFGEF1, RNF7, CRCP, JCAD, CEP70, ADAMTS17, CPQ, RANGAP1, RPL21, MCF2, KYNU, JADE3, TRAPPC8, OCSTAMP, GSTT1, SPTSSA, ACBD3, SLC2A2, MRPS34, ATP5F1A, EEF1B2, YES1, CASP6, RIF1, ITIH1, HMGCS1, MRPL21, MC5R, ELMOD2, HADH, RPP14, SHOC2, B3GALT5, OVCH2, CIAPIN1, SNRPF, UGGT1, FN3KRP, AP3M1, TPT1, COQ5, CYP2U1, CYP39A1, GUCA2A, NDUFV3, WWP2, NDUFB9, MED10, TRMT61B, CNPY3, SOD2, PMM2, SREK1, GALNT1, ACAT1, NPAT, COPB1, ZNHIT3, MED17, DUSP28, NAP1L4, RFC3, TMEM70, TMED5, CSF1R, HDLBP, THUMPD2, NCKAP5, HAGHL, HIGD1A, BOK, SEC31A, ZNF706, STEAP3, GMFB, RPF2, FAXDC2, SLC16A10, BEND4, PSMB2, SLC25A3, UBLCP1, CHMP2B, ETNPPL, CDH4, CLMN, RAD23B, SFXN5, SYNCRIP, UBE2J1, DCDC2, AFF4, SSR1, RIPK1, SASH1, PFKL, UFD1, MTERF3, NUDT9, PMM1, PLS3, RAD51B, MSH6, AGK, MFSD1, RBM43, RALA, ST3GAL6, PTDSS2, CARD8, KCTD6, DNAJB4, SHISA2, NOP58, EEF2, DDAH1, ECHDC3, BDH2, MYH9, MAN2B2, BTBD7, NRDE2, TMEM186, RPL22L1, SIRT1, MYD88, TPCN2, FBLN1, RMND1, REXO1, PTDSS1, CCDC51, SPTAN1, UGT8, LDB2, OAF, INPP5B, OMA1, CTTN, DIDO1, PREP, ADH5, NCKIPSD, ZC2HC1C, ADAM10, LY6E, ASB9, STK25, FAIM, CDKL5, SKA3, VAV3, CCAR1, KAT2B, DCTD, TNS3, PGD, NUAK1, IFT57, GATB, PSMC1, AASS, CIDEA, OAT, TMEM69, FNDC3A, FYN, SLC35A5, ANKRD10, MAN1B1, NUP54, FUBP1, RNF144A, STEEP1, RRBP1, TPD52, DPP7, LRR1, UBA5, IRF8, PPM1K, PRMT7, HGD, POLE2, WAPL, LRATD1, PLK1, HVCN1, GATA5, XRCC3, DNASE2, NCOR1, RUFY3, GLO1, GTF3A, MAGT1, PCTP, MTSS1, ORMDL3, CANX, GRAMD1C, COLGALT2, ATOSA, TNFSF10, RNF126, SGPL1, SLC25A48, CR1L, GFRA3, CPB2, FGFRL1, TM9SF2, ATG16L1, ATP7B, ITCH, FHL2, SEC23A, CD151, GATM, WASHC1, PRCP, MYO10, LSM14B, CRAT, KIF4A, TRAM1, TMEM168, LMO2, MASP2, CHDH, VAT1, TYW3, NAPG, SLC25A25, SYPL1, ABCC6, PDK4, KCNB2, SLC16A1, SLC22A4, DCTN5, NMRK2, LDHA, FXR1, UVRAG, NR5A2, TNFAIP2, MTURN, EXOSC2, RPL7A, CORO2A, TAF12, CACNA1B, POLR2E, PPM1M, GATA6, FN1, ILKAP, TXLNA, MRPL20, STK4, SLC6A12, TM7SF3, SORD, ABCC8, ADH6, PCP4, ZBTB25, ARFGAP2, B4GALT4, KNG1, AIMP1, RPL15, BPGM, FLNB, BMPER, ITSN2, KLF15, CHKA, TTPAL, ATP5MK, SRP9, PLEKHA7, BLOC1S4, STS, LAP3, ARL4A, NR0B2, CAPN5, ANKDD1A, CTSD, SLC35F5, ABHD11, ATF4, OCIAD1

Column: 41598_2017_12179_MOESM2_ESM.xls-ASE_SNPs_BR_final-gene_name
Caption: Supplementary Dataset 1
Genes (2012): TMEM255A, ZNF512, POLD3, IREB2, PROS1, DOCK7, MFAP3, SCUBE2, GALNTL6, BTBD8, SPARC, CCDC127, GTF2F2, DNLZ, ANKS1B, PAK1IP1, COMMD10, RNF7, MED13, GPI, RMND5A, C19orf44, FZD8, KIDINS220, CD164, ESYT2, RPL26, IFT46, INTS4, HTT, MTG2, ASPSCR1, LANCL1, HMGN2, MANSC1, FAIM, AP1AR, AFG2B, CNDP2, CREB1, UPF2, CHP1, AKAP5, UNKL, ASPG, UBR5, GOLGA3, MYH10, GPN1, QSOX2, MYO7B, NT5E, NCALD, PCDH12, NRCAM, ATRN, NKAIN3, NKTR, PSMF1, REXO4, TMX4, FAM169A, TXLNA, P2RY13, DMBX1, FKBP1B, ZNF706, MTFMT, FBXL2, FAM107B, GREB1L, DECR1, ITM2A, TGS1, NPY5R, SLC8A3, DVL3, DCK, NDUFV3, NHLRC3, CTR9, SEC61A1, CALCA, AKR1D1, MTA3, CREM, MAP1LC3A, SLC25A6, CALCR, DYNC1H1, RAD1, GNB1, EME1, GDAP2, RBFA, COPG1, CAMK1D, TAX1BP3, EIF4H, FAM234B, STAM, MLF2, PHTF2, NAA30, LDLRAD1, CCT5, IFT88, WDR44, EDNRB, STX12, TBXT, SYAP1, NMRAL1, STT3B, NTHL1, CHRM4, MYO19, WBP2NL, MFSD1, PLEKHB1, RALA, GMFB, IFT57, KIAA0319L, CTPS1, RAB39A, PPM1H, ZNF704, AUTS2, PCBD1, INTS2, BEND3, HDAC11, ARHGAP21, NBEA, ATRX, TDRD12, FAM110B, SCG2, TMCC2, MKX, TSPAN5, SGCD, CDC73, CDCA7, GGA2, ETF1, SEMA6A, DLD, NXT2, CYB5R2, CLASP2, DGKH, PDCL3, TMED10, MRPS2, EFCAB11, MILR1, ZNF593, UBE2V1, RUFY3, SEC22B, YIPF4, TMEM87A, WDR12, SNX1, DNAJB6, FIRRM, UMPS, EXOC4, CRTAM, COL4A2, ITGB1, METAP1, CTSC, KCNK10, CHD7, CSF1R, TAGAP, PAQR3, RND3, SLC35E1, MSRB3, CACNA1G, RALGAPA1, TIAL1, RABGGTB, YWHAB, HEATR3, IMPDH2, COMP, NUP205, HECTD3, SRGAP3, KCTD10, FRMD3, MRS2, KIAA0319, ATIC, SYDE2, SEC13, ZDBF2, UBR4, TUBB1, ANKRD17, GSDME, AGPAT3, ALG11, POLG2, PBRM1, TFAP2B, CIDEA, ARG2, DNM3, EPCAM, CCNE2, ZC3H14, FBXO48, GNA11, NTS, ANXA5, ING1, WDR37, TCF7L2, MDH2, VAPB, UCHL3, TASOR, PPM1K, SEZ6L, SEC22C, ZFYVE19, ADCYAP1R1, ZNF711, CAT, ABTB1, SPG11, GPAM, UNC5C, CLVS2, SYNGR1, CYP46A1, C1orf198, PCYOX1L, PCNX1, ARFGEF1, DNAAF9, TUBB6, INPP4A, API5, PRRC2C, COL4A6, ATP1A1, UROC1, GRPEL2, SAR1B, MIEF1, ADRM1, BBOF1, FBXL15, SPPL2B, CPLX1, AP4E1, ABRAXAS1, ERICH3, AFTPH, SERINC1, LHX9, PPP4R2, RSPH9, RNF151, NEK6, TMEM179, CLIC4, DPY30, C11orf87, DCTD, MESD, CCP110, KCTD6, BCCIP, MCF2, CCAR1, SLC35B4, FARP1, MAN1B1, ZNF76, HS6ST3, AIF1L, CRLF3, PAXBP1, VWA8, PGAP1, DAB2IP, NAA50, PLXNB1, MSL3, KIAA1549L, PAPOLA, FUBP1, SPECC1, DBR1, CNOT7, RIMKLB, XK, GPT2, CHD1L, DYNC1I2, CEP19, COMMD1, DLK1, DYNC2I1, SLC37A1, ACSL4, PSPC1, MSMO1, ZC4H2, GAP43, PRMT7, AQP4, SFRP1, LRRC40, GABRG1, ADH5, ERMP1, XPR1, FGF12, WDR20, MIS18A, SLC25A3, SVEP1, AKAP7, DDAH1, ARMH4, PSD2, TBCA, BZW1, COQ6, KIZ, FBXW7, AFDN, PDHX, RFT1, TK2, ILKAP, DFFA, HECTD1, NUDT3, STAU2, PMS2, NRP2, KCNK12, ZBTB44, PIP4P2, SYT1, TELO2, HSPH1, EHD3, NF1, DNM1L, PPP1R3C, POLR2C, ATP6V1A, MRPS33, TTPAL, RGMA, DUSP4, TMEM81, PRDX3, GBF1, PAK3, CNPY3, CPSF4, SLC13A4, CA13, PRPF6, TMCO1, DNAJC24, DCLK1, SSR1, TMEM169, WHAMM, ISCA1, DCLRE1A, ZC2HC1A, TRMT61A, ALDH7A1, PDXK, MGRN1, PRPF40A, NDUFS1, CARD9, SRBD1, DVL1, VAPA, CANX, ATP9A, ITPK1, MRPS11, POMC, DHCR24, MBOAT2, ARL5A, TXNDC15, TBC1D9, APIP, GLRX5, ACAN, DROSHA, LRRC57, DNAAF6, PRUNE2, GPD1L, KLC1, FRYL, TBC1D2B, WDR36, RAP1A, ADAM19, TRAK1, POP5, WASF1, ULK2, ERLIN2, SSR2, EGLN1, JMJD1C, RASGEF1C, MTERF2, CIAPIN1, ADAM33, PPM1M, PCGF5, UBE4B, ASB5, PACSIN2, ZNF830, TMEM167A, MED10, MRPS34, EBF3, USP13, CFLAR, FKTN, PPWD1, ATP8A1, NPTX2, PUS7, GOT1, SLC35G2, RARRES1, DIDO1, COLEC12, SGPL1, AKAP1, ARFGEF3, NMD3, JAK1, ARHGAP42, COL14A1, TIGAR, SLC16A9, DESI1, KANSL1L, LGALSL, TMOD3, TMEM38A, CHGB, ARHGDIA, DACH1, UST, CNOT1, PFKFB3, P4HA2, TPX2, TSSC4, GNA12, ATXN3, CNRIP1, FRY, C1QTNF12, SAMM50, GSTK1, POLR2E, CCT8, DPP6, GEN1, SCIN, GAR1, BMAL1, HSBP1, NUDT9, CLCN5, PCNX2, CHD4, TADA3, ATF7IP, BAG1, SPRY1, TMEM131, ADAMTSL2, EVC2, C17orf75, LPGAT1, FCRL2, RPAP1, CCNDBP1, GABARAPL1, FRRS1L, SREK1, FBXW4, DGCR2, BRIX1, YARS2, MICOS10, MTFR1L, PPARD, INTS14, FADS1, BTBD1, TSPAN3, IQCE, URB1, ELAVL4, NHSL1, BAG3, SPINK7, CPSF2, KDM4A, LRRC34, NCKAP1, TMEM86A, FNBP1L, IBA57, IRAK2, ST6GALNAC3, PLCG2, MRPS18A, PHACTR1, BRF1, SLF2, BRINP1, SLC49A4, SNRPB2, OBI1, ERI1, AFAP1, KLHL24, PPP1CB, MMD, KCNJ2, ATP7A, ADAMTS9, GOSR1, RNASET2, TTL, CWC15, LEPROT, GNB4, PHF14, MRPL1, CCNK, TBC1D24, SETD2, BPNT2, TMEM68, TOMM70, NAA38, MAPK1, SOD2, SULT4A1, MACO1, N4BP2L2, LUC7L2, SQLE, MAP2K2, MRPS17, TADA2B, NSG1, LYPD6B, TAFA2, PCOLCE2, TF, OFD1, ERP29, OTOP3, EPHB6, HDHD5, LIG4, UGDH, PPP3R1, GRIA4, FASN, SAMD3, CCT4, BLMH, ENTPD1, SYT11, CYLD, MPP7, UTP20, SSBP2, ST3GAL6, MYL12A, EIF3E, RO60, LIPH, ARL4C, NAT10, TAF5, NALCN, LEMD3, HOOK3, PRKAR2B, AACS, CTTN, RAD23B, TBCK, OGFRL1, LAMP3, NCOR1, STAM2, CRYL1, BROX, RASSF8, GPM6A, PODXL, DOP1B, LARGE1, ROGDI, PCMTD2, RNF170, GDAP1L1, CCNG1, PPM1E, CDK1, CARHSP1, ARL1, EIF1B, WASHC3, CACNB4, ZNF346, GABBR2, DNAJC12, WDR89, NEK9, GAD2, XRCC5, NUS1, FAXC, EIF3H, UNC119, FGFR1OP2, RPL27A, KCNC2, MAT2B, HERC2, TRA2A, GYG1, KIF4A, GNPAT, TMEM108, NOP16, TSPO, EEF1D, MTHFSD, ACO2, GLO1, MED12, CEP70, CCDC88A, HACD2, CMKLR2, PROSER1, HYCC1, RNF141, CHL1, PDSS2, TRMT5, KLHL4, ZNF622, CACYBP, NUP85, CBX7, GPC4, PRKAR1B, ZNF608, KIF26B, COG2, GRM5, SCNN1B, NPL, TNRC6C, SEC23A, XRCC4, SLC1A4, EIF1AY, STOML3, ZDHHC17, TSPAN18, DERL1, NPNT, PDK1, ARL9, TRAM1, RAB21, TCEA1, RPS13, VPS13D, MAP7D2, SLC16A7, VPS13C, BTBD7, TXN2, PDCD11, PRPSAP2, RPS21, AGL, TRIM37, IQCB1, PPP2R5C, RUVBL1, EMC1, MED12L, BAG5, PTGFRN, RB1, VIPAS39, CAMK2G, MRPL35, ASXL3, B3GLCT, PRSS12, NDUFA10, PCYT2, FKBP9, FAM133B, PLAU, DSTYK, TTC39C, NUP35, DCX, LRRC42, VPS29, DUS2, PAAF1, SRSF11, CFAP210, PHKA2, SIN3B, CD47, ABCD3, ANKFY1, KDM1A, BLOC1S4, RNF152, MCF2L2, ERLIN1, TOR1AIP1, SCPEP1, POLQ, PTPRO, FBLN1, RELT, TRPC1, TMX3, ANGEL2, GNE, SPATA6, RPS15A, ATP2A2, ADAP1, MAP3K3, SLC39A12, JAKMIP2, SYNDIG1, GPBP1, YIPF6, ELMOD1, FCHO2, TMCO6, FNBP1, USP25, MTERF3, TACSTD2, USP46, DHX37, SIRT1, SEC23IP, RIOX2, TAF13, SOS2, SHLD2, MYEF2, FCF1, FAM20C, VDAC1, STK4, SIPA1L2, COX16, COX7A2L, LY75, TFB1M, DHX57, SLC26A6, CYTH3, GEMIN5, ABLIM1, L3MBTL3, PCMTD1, RCHY1, FNDC7, GNB1L, SLC75A1, SPMIP6, TMEM201, PARL, PCID2, CNTN1, TP53I11, EXT2, SHC4, TBC1D7, DOCK3, TBL1X, LHX5, DYM, NFYB, CADM3, TAFA1, CNN3, RPL14, NRP1, NOP14, UPF3A, SNCA, UBE3D, MGAT3, CCDC177, STXBP5L, GPR107, ZMYM4, EML1, PABIR1, WARS1, INTS8, MTMR7, ERCC5, ZEB2, SYNPR, LAMTOR3, CAV1, MRPS31, ACAA1, USP30, TPD52L1, PCNP, LIMCH1, DAGLA, KDM3B, DEGS1, ELOC, ITGA6, TMEM150A, PRRC1, MOV10, COL5A1, MAGI3, NDUFA5, MSL2, APOOL, NFRKB, ASPH, TMEM47, SMIM14, ACP2, RBBP4, P4HA1, ASF1A, TAF12, GPR155, CD151, CHM, ERC1, OSBPL11, PRIM2, RDX, CHRNA4, GFRA1, CYBC1, VPS39, ZNHIT3, RIF1, ABRACL, FN3KRP, RBM5, PPP2R2C, ATXN10, SRRM1, TUBGCP5, WDR1, CLCN3, CCDC92, DST, GPHB5, PDCD2, FUNDC1, SCAMP1, VASH2, RNF2, NDUFB3, SPPL2A, RPL6, PYURF, OGN, VASH1, CD99, MED15, NDFIP2, CCNY, SLC22A23, SRPRB, NUP43, RALGAPB, SUPT4H1, PIK3CA, RNASEH2B, ARID5B, STK17A, PRELID3B, PSMD1, SMARCE1, BAIAP2L2, RRAGC, TRIM67, TMEM184B, SLC30A6, U2SURP, CAMKK2, HIGD1A, MAPK10, RGS12, RHOT1, TTYH3, ST6GALNAC5, RAC3, EPAS1, SCML4, TTLL7, HNRNPD, STRN, HNRNPDL, B4GALT3, TPCN2, DCAF10, GALM, PARP9, JMJD4, RAB11FIP2, ALKBH1, PPIC, FAM184B, MLST8, MAP2, HSPA4L, SPP2, PDP1, SAP30L, ZFP64, IDH1, EXOC2, RAP1GDS1, SLC16A6, ATPAF1, PHYKPL, FABP7, MALSU1, HGD, PRDM2, PARP8, COG3, RPL8, RAF1, HNRNPH3, IFT172, GTF2H3, TNC, LIFR, RASGRP1, ARL6, SESN1, RAD17, DDX1, FHIP2A, RNF144A, SLC10A7, SURF6, GRIK1, GTPBP4, GRK5, MED8, NOP2, FKBP15, KIAA1549, FAT1, SUMF2, LRATD1, CASP9, NXPH2, CCDC117, KDF1, GPC3, MCFD2, RIC3, CHMP1B, TIPIN, SCG5, DCBLD2, ANKRD13C, CTNNAL1, PAM, UBE2D1, MDM4, SYNJ1, PECR, SRSF4, BIN1, OCSTAMP, DDX3X, CHRAC1, MEI1, LRP12, MDGA1, IGFBP7, IRAK4, TFIP11, KLHDC1, PNISR, TMEM121, BRWD3, REEP2, NECAP1, RBM34, GALNT16, ATG13, MTPN, CTSD, EFTUD2, WDFY1, JAZF1, CYP20A1, SNX3, ISOC1, CDH4, GPR176, CFAP144, TMEM41B, MPC2, CDKL2, FADS2, SULF1, CPAMD8, RAE1, CCDC47, LMO3, SNAP47, FBXO9, FAM3C, PLCH1, PTER, ANKRD46, CSTB, CALHM2, TAF2, LSM14B, SNCAIP, COMMD8, MAU2, NOC4L, FXN, CLCN6, FLNB, VAMP4, RFC4, SLC1A3, CC2D2A, TVP23B, MSRA, TYRO3, LONRF3, PPP1R17, HSPA9, LIMS2, WIPI1, NUCB2, MAP4, ITSN1, DNAJC13, SIPA1L1, SKP1, ELMOD2, EPS15L1, MCTS1, AKAP6, BCL10, MIIP, MTSS1, PUM3, TLNRD1, F2R, ADCK2, CASD1, FGF5, RAB23, FITM2, SERGEF, SERPINH1, GOLGB1, PHTF1, B4GALT4, PFKP, APBA1, LAP3, AZIN1, UBR7, ZFYVE1, HS3ST5, KCNK1, VANGL1, DHX15, RPL29, SPON1, KIFBP, PCLO, CLCN4, DYNC1I1, CYP51A1, CSTF1, RHD, FBXO45, SAP30BP, TEF, ABCC1, MYO5A, BOK, CACHD1, SLC25A46, NAGA, ANGPT1, SLC32A1, BMPR2, HAT1, PCF11, NAP1L4, NYAP2, SHROOM2, RELCH, ENDOD1, CHERP, ARHGAP6, SLC5A3, MZT1, UPRT, PHF20L1, MACROH2A1, ALDH5A1, EPRS1, KMT2C, UPF3B, MRPS6, GRID2, LSM7, RIT1, NUCKS1, SLC66A2, HEG1, TOP2B, SNAP25, FBN3, HELQ, RFNG, PHYHIPL, NTSR1, NMRK2, PARG, ATP13A3, CPSF3, ACTR3, CREG2, IAH1, TTC7A, PLEKHM3, MAP3K7, NIT2, MAP4K4, TRAP1, NT5DC2, CLVS1, SNRPD1, KIF5B, NGFR, SELENON, GRIA2, NAIF1, MRPL42, TNNI3K, RBM12B, CHCHD4, MSANTD4, PGD, ANKRD10, NDST3, CEP170, SESN3, TUBAL3, GNAI1, WDFY3, NRSN1, ZCCHC24, ATOSA, CRLS1, SULF2, RNPEP, TPGS1, ZWILCH, EIF4G2, PLXNA2, MT-CO1, UPF1, SELENOS, ADNP2, DCAF7, SYNE1, TMEM164, LMO4, PTGR2, TMEM69, CRK, MTPAP, MPC1, SLC22A15, KIF2A, KDM8, PAPSS2, ATE1, UBIAD1, GRPEL1, PON2, PLPP4, MKLN1, MRE11, EIF2S3, DAPP1, IFITM10, UFL1, DCUN1D4, MADD, EDARADD, RALBP1, RPL21, HACL1, KCTD7, GLRX3, TCTN3, EPHX4, RGS20, ACLY, VPS41, ZFP92, PTPRU, SYNGR3, SMAP1, MAST2, PGRMC1, VAT1, CHMP5, PANX1, TMEM184A, MPP3, FAM114A2, MED14, RAMAC, TSC2, NSF, CNOT11, RIMS4, ASB1, FAM221A, PSMG1, KCNIP4, LRRC75B, CDAN1, OIP5, OSBPL8, TMEM121B, F9, COA8, CCNF, KATNAL1, AKAP9, ATP13A2, HMGCR, KPNA2, TULP4, TMEM59, PMM1, MATCAP2, RFC3, CIAO3, MMADHC, SAMD12, NUSAP1, SHQ1, EIF4A3, RANGAP1, KALRN, SLC35E2B, SLC31A1, F3, PRMT9, SUGP2, GCLM, LRIG2, TFG, CEP290, XBP1, FAM76B, TMEM263, EIF3A, DNAL1, TMEM63B, KLHL5, BRAP, TRIM25, EIF5, ST8SIA3, FGF13, PHYH, CACNA1B, DPYSL4, PRPF3, PDK3, RNMT, MAN1A2, ST6GAL2, SNRK, CLRN2, SDHA, DARS2, LUZP2, DNASE2, PGAM5, ZFAND1, RAB30, CDK8, DLG2, WRN, SASH1, CAPZA2, COQ7, MRPL53, RAPGEF5, TNRC6A, VMA21, OPRL1, HAPSTR1, HSD17B12, HINT3, RABL6, FHL3, CKAP5, LOXL2, DRC5, RGMB, TMED2, INPP5K, DENND10, FPGT, CREB3L2, TMED5, PYROXD1, ABI3BP, GTF3C4, TSEN2, EIF2A, PLK4, TYW3, GALNT1, ZNF326, CLIP1, ACSL3, ACSBG2, ATP5MK, RAB3GAP1, YPEL5, ADARB2, APOBEC2, MMRN2, ACBD5, TRHDE, RRM2B, RPP30, MECOM, RNF10, BTBD3, GRIP2, GMNN, INTS7, MTCL2, NCBP2, SGCE, SF3A1, COPG2, XRCC3, PIP5K1B, GGH, AAGAB, PRDX6, PYGO1, KDM3A, RAB43, RIC8A, SMIM10, GTPBP1, FYN, SESTD1, TMEM186, REC114, C2CD2, CKB, MRPL51, IMMT, TUBGCP6, CLSTN2, GALNT2, UCK1, TUB, RASGEF1B, AKAP11, MAP6, RUNDC3B, WWTR1, TSN, TRNT1, WASHC1, SPG21, GJC2, GSR, CEP192, THOC7, PSAP, MRPL3, TMEM132B, MAK, DNAJB4, EEF2KMT, SOD1, RPH3A, LRP8, ZNF511, PTPN11, CIAO2B, MFF, HPS3, PPDPFL, DBF4, DHDDS, OSBPL3, SLC25A15, ENOX2, MPHOSPH6, DCAF17, CTBS, SYNCRIP, SPPL3, MTMR2, DDX49, RCAN2, TSPAN13, PECAM1, PTPRZ1, CFI, ADGRL2, ACOX3, POLR1F, NUP153, NEK4, NETO2, SLC60A2, WDR4, MN1, RFX7, ATP6AP2, GABRG2, TRMT11, PEX10, SERPINE2, MINDY3, GTF2I, HAAO, MAGT1, DPP10, CALCOCO2, STAMBPL1, KNTC1, DDB2, U2AF1, PTK2, NBEAL1, DYDC1, OGA, KCNS2, DCAF13, OPRM1, RNPS1, PPP4R4, TCERG1, ITCH, RAB3C, DAAM1, GATD1, ZNF318, HIPK2, GCNA, CHAT, KCTD20, RETREG1, RGS8, MLPH, MFN1, SNTN, RBM22, GALNT17, CHLSN, RAB11A, SLC35A5, TAF15, DDX20, NOS1, KBTBD4, DAW1, MPLKIP, TM7SF3, WNK3, DNAJC27, NEDD4, TBC1D12, CYRIA, MTFR1, KANK4, RBM45, PCDH19, EXOSC3, DNAJC5, CELF1, CRBN, PLXNA1, SKA3, CHRDL1, TMEM178B, BCL7A, FOCAD, SNTG1, PSMG2, RAB36, GLG1, NDUFA12, MKRN2, TECPR2, RAB18, TEKT2, RALGPS1, SPAG6, SLC25A29, NOL7, ELOVL2, SORBS1, BDH1, GAREM1, SNAPC5, LGALS8, NKAIN2, TJP2, ARHGAP32, DACT1, DRC10, AIFM2, UBE2N, GPD2, RAPGEF1, ARHGEF7, KIAA0930, CYP1B1, CDC42BPB, PEAK1, CKAP2, IMPA1, IARS1, LCMT2, POLE3, ARHGEF10, GSAP, B3GALT1, NICOL1, APCDD1, SLC25A42, PRPF8, MOB4, AMOTL1, TAX1BP1, DDX46, VPS8, KCND2, RNF166, SELENOK, WIF1, ZRANB2, SNX10, SMYD2, CASP3, NOL10, NOL8, MAGI1, VCAN, PHKB, VAT1L, SF3A2, MAPK8, TRAPPC8, ZBTB33, TVP23A, ZNF236, USP4, SUMF1, FAM174B, APBB2, TRAPPC2, RGS9, ACBD7, LDHA, FAM135A, FAM217B, LAMA5, HSPA12A, KLHL36, RSF1, DPY19L4, PARP3, QDPR, FH, ACADL, SYN3, NAPG, TBL3, TPT1, TBC1D14, MTMR6, HSPA5, BBOX1, PRKACB, NME3, TAF1B, USP31, SHISA2, CCNI2, MCMBP, SERINC3, EXOG, MAN2B2, CNR1, PFN4, ERGIC2, VPS26C, MLLT6, CSRNP3, SREK1IP1, POGLUT1, DHRS7, NOA1, MADCAM1, RAB11FIP4, IFT140, CASP10, CDC23, ORC6, FAF2, HECTD2, ARHGAP31, LRRN1, MSANTD3, DNMT3B, CYCS, EEF1B2, SCN3A, MAP7D3, QKI, TMEM130, LSM5, ZNF639, UBE2J2, DHFR, SHOC2, GSTA3, ZC3H11A, FAM168A, THBS2, OCRL, OGFOD3, MKI67, FZD1, PIGK, PPP3CA, NUDT19, ATP6V1H, HHLA2, ARPP21, CCNL1, ENTPD6, EIF3J, TRDMT1, CPNE3, KLHL13, DUSP22, SOAT1, DENND3, PTPRN2, NEK3, XYLB, ITFG1, VPS35, UTP25, DESI2, AMER2, OXSR1, SRP9, UBE2G2, TPD52L2, MLLT1, TTLL1, TALDO1, EMC6, GHITM, ZFC3H1, ENKUR, CFAP97D1, NDST4, INTS13, DPF3, WDR25, PEBP1, CCDC186, AFAP1L2, PMPCA, CTNNBIP1, UBE2J1, KCTD2, DPY19L3, POR, NIPSNAP2, SLC30A9, SETDB2, DYSF, MTMR1, SETD9, C3orf18, TM9SF2, MPZL1, LZIC, CP, PSMA6, RBBP5, SLC45A4, BORCS6, BRD1, HACE1, COPS7A, SYCP2, SLC35B1, IBTK, SYT14, BACH1, RRP1B, RTCB, SLC4A8, ARL6IP5, SERPINI1, MRPL28, FAM168B, EPB42, PINK1, RPRD1A, TMEM245, CLASP1, SDC3, OAT, USPL1, STMN1, SNIP1, RPL9, TMEM65, CHST15, IL4, SET, WDR11, SMC2, LZTFL1, CACNA2D3, RLIG1, ODF2, SPTSSA, NUAK1, ATP8A2, UBA5, ENC1, PRKAA2, CTTNBP2, PHF10, LYRM4, PIGV, P4HB, VBP1, DISP3, PRKCZ, DOCK9, SMDT1, NELFB, PTPRT, PLA2G7, OGDHL, SRRD, SORBS2, PDCD6, KDSR, GABRA3, STAU1, ITGA8, TRPC4AP, GIPC2, FSAF1, CAPRIN1, KIAA0408, PAK1, EPHX1, SETBP1, PPM1A, CRYBA4, IFNGR1, C9orf85, PIGX, C1orf116, CLPTM1L, SDK1, PRKDC, COQ10B, PRPF4, ARHGAP40, AGPAT5, GORASP2, PDHB, CDCA7L, NUP133, LRP11, ATF1, EHBP1, WDR17, BNIP1, SLITRK4, RNF32, RPF2, TRAPPC4, HP1BP3, RSPH3, KCNB1, UBE2E1, SNX19, COMMD6, STX7, SEC31A, CAMSAP2, SLC38A1, PAN3, TIPRL, MATR3, KCNQ2, SNW1, ICE1, PHACTR3, TMC5, LCMT1, PRDM10, MTMR8, ACAP3, SRPK2, ACTG1, HERC1, CEP15, MOSMO, MED18, SEC63, SYT16, SLK, SECISBP2L, CBR1, ITM2C, EIF2AK4, TTC29, NUP58, EPHB2, CPSF6, AGFG1, LUZP1, FAM177A1, TAF3, HTR7, SFMBT2, NUP210, PTPA, DNAJC11, MBOAT1, OGT, SLC4A1AP, MARK1, CDC123, NET1, UBASH3B, ELP1, PLCXD2, ELOVL4, SLC24A5, ATM, PREP, GSKIP, GEMIN2, TBC1D9B, SYT4, KLHL22, SYT13, EXOSC2, PAQR7, NFASC, RIDA, RIC8B, TCF12, CEND1, CYP2D6, HK1, DIS3L, STRADB, RPL15, BAG2, TCAIM, CRYZL1, THNSL2, THNSL1, TEX10, SLC35E3, CFAP184, ST7, CLTA, TMEM70, SPTAN1, ARHGAP18, IQSEC1, BRD3, DACT2, PLK1, SLC25A47, MTUS2, EEF1AKMT1, PMM2, COL1A2, HECTD4, KNL1, TFAM, RMDN2, SURF2, POLR2D, DCLK3, NKRF, SUN1, TM2D1, NOAZFP, SLC30A4, STEEP1, NCOA4, ACOX1, STS, AKAP12, AGPAT4, MUSTN1, AGK, TRUB1, RNF150, XPO5, CMTM3, CEP89, CNOT10, LMBR1, PLA2G6, MAP2K3, CCN2, PKIA, FGFR2, TMEM33, IARS2, ST8SIA1, TSPAN9, LMF1, DSCAM, EIF2B5, COX5A, RNF214
